Source: Rummagene, which extracts columns of genes from supplementary tables. Genes are given as human symbols even where the study used another organism, and not in the table's order.

Genes (18): ACTG1, CDH23, DIAPH1, DIAPH3, ESPN, GRXCR1, MYH14, MYH9, MYO15A, MYO1A, MYO3A, MYO6, MYO7A, RDX, SMPX, TPRN, TRIOBP, USH1C
Column: v1.xml-Table_1-Gene

Genes (13): DIAPH1, DIAPH3, ESPN, GRXCR1, MYH14, MYH9, MYO15A, MYO1A, MYO3A, RDX, SMPX, TPRN, TRIOBP
Column: v1.xml-Table_1-Hearing_loss_locus

Paper: PMC3403717
